Paper: PMC9666584
Gene lists read by software from the paper's tables and supplementary files (Rummagene). Names were converted to human gene symbols, whatever the organism studied; row order is not kept.

Column: 12672_2022_590_MOESM1_ESM.docx-0-Gene
Caption: Median OS and PFS for the full cohort of patients were **1**  Additional file 1. Additional supplementary figures and tables as referenced in the manuscript text
Genes (36): FGFR1 CHEK2 TERT MDM2 AKT3 PTPN11 IKZF1 BRAF MDM4 ERRFI1 RB1 FRS2 ATP7B CDK4 MSH6 PIK3CA PTEN CREBBP SETD2 KDR NF1 KDM6A ATRX PIK3R1 TSC1 PDGFRA H3-3A TP53 EGFR STAG2 KIT CDKN2B CDK6 CDKN2A MTAP FGFR3

Column: 12672_2022_590_MOESM1_ESM.docx-0-Gene_1
Caption: Median OS and PFS for the full cohort of patients were **1**  Additional file 1. Additional supplementary figures and tables as referenced in the manuscript text
Genes (37): DAXX FANCA LZTR1 JAK1 ZFHX3 MSH2 SBDS GLI1 KMT2A DNMT3A FOXO1 GATA3 MYCN SUZ12 DDX5 MLH3 CCND2 STAT6 EZH2 FAS MLH1 FOS SOX2 ATR PBRM1 WT1 HNF1A BCOR ARID2 MAX BRCA2 NRAS FBXO11 YEATS4 TOP1 TET2 BCL6
